Paper: PMC10776601 (part 47 of 47)
Source: Rummagene, which extracts columns of genes from supplementary tables. Genes are given as human symbols even where the study used another organism, and not in the table's order.

Column: 41598_2024_51427_MOESM6_ESM.xlsx-1_Upreg_shScrTMZ_vs_shScrDMSO-Unnamed_125
Caption: and senescent cells without mitofusin 1 (shMfn1 TMZ) (Supplementary Fig. S3 and Supplementary Dataset **S5**)  Supplementary Dataset S3B
Genes (5): ALDOC, GMDS, PSMB6, PSMC4, ROCK1

Column: 41598_2024_51427_MOESM6_ESM.xlsx-1_Upreg_shScrTMZ_vs_shScrDMSO-Unnamed_126
Caption: and senescent cells without mitofusin 1 (shMfn1 TMZ) (Supplementary Fig. S3 and Supplementary Dataset **S5**)  Supplementary Dataset S3B
Genes (5): ALDOB, AXL, CDC42, DCTN1, PSMB2

Column: 41598_2024_51427_MOESM6_ESM.xlsx-1_Upreg_shScrTMZ_vs_shScrDMSO-Unnamed_127
Caption: and senescent cells without mitofusin 1 (shMfn1 TMZ) (Supplementary Fig. S3 and Supplementary Dataset **S5**)  Supplementary Dataset S3B
Genes (5): GSTP1, HAGH, PSMB3, PSMB7, PSMC2

Column: 41598_2024_51427_MOESM6_ESM.xlsx-1_Upreg_shScrTMZ_vs_shScrDMSO-Unnamed_128
Caption: and senescent cells without mitofusin 1 (shMfn1 TMZ) (Supplementary Fig. S3 and Supplementary Dataset **S5**)  Supplementary Dataset S3B
Genes (5): PSMA7, PSMB1, PSMB4, TKT, VIM

Column: 41598_2024_51427_MOESM6_ESM.xlsx-1_Upreg_shScrTMZ_vs_shScrDMSO-Unnamed_129
Caption: and senescent cells without mitofusin 1 (shMfn1 TMZ) (Supplementary Fig. S3 and Supplementary Dataset **S5**)  Supplementary Dataset S3B
Genes (5): BCAT2, IARS2, LAMTOR1, PSMB5, PSMB6

Column: 41598_2024_51427_MOESM6_ESM.xlsx-1_Upreg_shScrTMZ_vs_shScrDMSO-Unnamed_130
Caption: and senescent cells without mitofusin 1 (shMfn1 TMZ) (Supplementary Fig. S3 and Supplementary Dataset **S5**)  Supplementary Dataset S3B
Genes (5): CDC42, P4HB, PSMB2, RPS2, VAC14

Column: 41598_2024_51427_MOESM6_ESM.xlsx-2_Downreg_shScrTMZ_vs_shScrDMSO-Genes
Caption: and senescent cells without mitofusin 1 (shMfn1 TMZ) (Supplementary Fig. S3 and Supplementary Dataset **S5**)  Supplementary Dataset S3B
Genes (85): ANLN, APOE, APP, ARF6, ATP6AP1, ATP6AP2, AZGP1, B3GNT2, BOC, CA14, CD44, CD63, CDH2, CHMP2A, CHPF, CHST14, CLSTN1, CNTFR, COL5A3, CPE, CTSZ, CX3CL1, DAG1, DCT, DNAJC3, EFNA5, ENPP2, EPS8, FBLN1, FTH1, FUS, FZD7, GALNT1, GM2A, GPC1, GPNMB, HNRNPA1, IFI30, IFNAR2, IGF2R, KIF14, KIF23, KRT78, LAMC1, LOXL3, LRP6, LRRC4B, MAN2A1, MBTPS1, MGAT4A, MINPP1, MMP14, MOGS, NAALAD2, NPC2, NRCAM, NRP2, OS9, PCNA, PDCD6IP, PLXND1, PMEL, POFUT4, PPT1, PROCR, PTGDS, RACGAP1, RAET1E, RAP1A, RPS19, SAFB, SCARB1, SEMA6A, SERPINC1, SIRPA, SLC3A2, SNRPD3, SRSF3, ST3GAL6, STMN1, SUMF1, TFRC, THUMPD1, UBC, UNC5C

Column: 41598_2024_51427_MOESM6_ESM.xlsx-2_Downreg_shScrTMZ_vs_shScrDMSO-Unnamed_9
Caption: and senescent cells without mitofusin 1 (shMfn1 TMZ) (Supplementary Fig. S3 and Supplementary Dataset **S5**)  Supplementary Dataset S3B
Genes (72): APOE, APP, ATP6AP1, ATP6AP2, B3GNT2, BOC, CD44, CD63, CDH19, CHMP2A, CHST12, CHST14, CLSTN1, CNTFR, COL5A3, CTSZ, CX3CL1, DAG1, DCT, ENPP2, FBLN1, FBLN5, FTH1, FUS, GALNT1, GCN1, GM2A, GPC1, GPNMB, GRN, HNRNPA1, ITIH2, KIF14, KIF23, KRT76, LAMC1, LOXL3, LRP6, MAN2A1, MBTPS1, MGAT5, NPC2, NRCAM, NRP2, OS9, PCSK9, PDCD6IP, PLOD2, PLXND1, PMEL, PTGDS, RACGAP1, RAET1E, RAP1A, RPS19, SAFB, SEMA6A, SERPINC1, SH3GL1, SIRPA, SLC1A5, SNRPD3, SORT1, SRSF3, ST3GAL6, STUB1, SUMF1, TFRC, THUMPD1, TYRP1, UBC, VPS28

Column: 41598_2024_51427_MOESM6_ESM.xlsx-2_Downreg_shScrTMZ_vs_shScrDMSO-Unnamed_10
Caption: and senescent cells without mitofusin 1 (shMfn1 TMZ) (Supplementary Fig. S3 and Supplementary Dataset **S5**)  Supplementary Dataset S3B
Genes (58): APOE, ATP6AP1, B3GNT2, B4GALT5, BOC, CD44, CDH19, CHMP2A, CHSY3, CLSTN1, CNTFR, CPE, CTSZ, CX3CL1, DAG1, DDR2, FBLN5, FTH1, FZD7, GALNT1, GPC1, GRN, IFI30, IGF2R, ITIH2, KIF14, KIF23, LAMC1, LOXL3, LRP6, MAN2A1, MGAT4A, MGAT5, MOGS, NPC2, PCDH7, PCNA, PLOD1, PLOD2, PLXND1, POFUT4, RACGAP1, RAP1A, RPS19, SERPINC1, SIRPA, SLC1A5, SLC3A2, SNRPD3, SORT1, SRSF3, ST3GAL6, STUB1, TFRC, TYR, TYRP1, UBC, VPS28

Column: 41598_2024_51427_MOESM6_ESM.xlsx-2_Downreg_shScrTMZ_vs_shScrDMSO-Unnamed_11
Caption: and senescent cells without mitofusin 1 (shMfn1 TMZ) (Supplementary Fig. S3 and Supplementary Dataset **S5**)  Supplementary Dataset S3B
Genes (43): APOE, ATP6AP1, ATP6AP2, B3GNT2, B4GALT5, CD44, CD63, CHST14, CHSY3, CLSTN1, CTSZ, CX3CL1, DAG1, ENPP2, FAM3C, FTH1, GALNT1, GPC1, HNRNPA1, IGF2R, IGFBP4, KIF23, MFGE8, MGAT4A, MOGS, NAALAD2, PCDH7, PCSK9, PLOD1, POFUT4, PPT1, RACGAP1, RPS19, SERPINC1, SH3GL1, SLC3A2, SORT1, STMN1, STUB1, TFRC, TYRP1, UBC, VPS28

Column: 41598_2024_51427_MOESM6_ESM.xlsx-2_Downreg_shScrTMZ_vs_shScrDMSO-Unnamed_12
Caption: and senescent cells without mitofusin 1 (shMfn1 TMZ) (Supplementary Fig. S3 and Supplementary Dataset **S5**)  Supplementary Dataset S3B
Genes (32): APOE, ARF6, ATP6AP1, ATP6AP2, B4GALT5, CD44, CHST14, CLSTN1, CTSZ, FAM3C, GALNT1, GCN1, GPC1, GRN, IGF2R, KIF23, KRT78, LRP6, MGAT5, MOGS, PCDH7, PCSK9, PDAP1, PLOD2, PTGDS, SERPINC1, SLC3A2, SNRPA, SNRPD3, SRSF3, ST3GAL6, UBC

Column: 41598_2024_51427_MOESM6_ESM.xlsx-2_Downreg_shScrTMZ_vs_shScrDMSO-Unnamed_13
Caption: and senescent cells without mitofusin 1 (shMfn1 TMZ) (Supplementary Fig. S3 and Supplementary Dataset **S5**)  Supplementary Dataset S3B
Genes (26): APOE, B3GNT2, CHMP2A, CHST14, CHSY3, CLSTN1, CTSZ, DNAJC3, FBLN1, GALNT1, HNRNPA0, IFI30, IGF2R, KIF14, KIF23, MOGS, PCDH7, PCSK9, PDAP1, RAP1A, SLC3A2, STUB1, SUMF1, THUMPD1, TYR, UNC5C

Column: 41598_2024_51427_MOESM6_ESM.xlsx-2_Downreg_shScrTMZ_vs_shScrDMSO-Unnamed_14
Caption: and senescent cells without mitofusin 1 (shMfn1 TMZ) (Supplementary Fig. S3 and Supplementary Dataset **S5**)  Supplementary Dataset S3B
Genes (20): APOE, CD44, CHST14, CTSZ, DNAJC3, IGF2R, KIF14, KIF23, KRT76, LAMC1, MGAT4A, MOGS, PLOD1, PROCR, RPS19, SLC1A5, SNRPD3, ST3GAL6, STUB1, UBC

Column: 41598_2024_51427_MOESM6_ESM.xlsx-2_Downreg_shScrTMZ_vs_shScrDMSO-Unnamed_15
Caption: and senescent cells without mitofusin 1 (shMfn1 TMZ) (Supplementary Fig. S3 and Supplementary Dataset **S5**)  Supplementary Dataset S3B
Genes (20): ATP6AP2, AZGP1, CD44, CDH2, CHSY3, DAG1, DNAJC3, GM2A, HNRNPA1, IFI30, IGF2R, LAMC1, MAN2A1, OS9, RACGAP1, RAP1A, RPS19, SLC1A5, ST3GAL6, UBC

Column: 41598_2024_51427_MOESM6_ESM.xlsx-2_Downreg_shScrTMZ_vs_shScrDMSO-Unnamed_16
Caption: and senescent cells without mitofusin 1 (shMfn1 TMZ) (Supplementary Fig. S3 and Supplementary Dataset **S5**)  Supplementary Dataset S3B
Genes (18): B4GALT5, CDH2, CHMP2A, CHST12, CHST14, CX3CL1, EFNA5, FBLN5, GPC1, HNRNPA1, LAMP1, MAN2A1, NRCAM, OS9, PDAP1, RACGAP1, RAP1A, SNRPA

Column: 41598_2024_51427_MOESM6_ESM.xlsx-2_Downreg_shScrTMZ_vs_shScrDMSO-Unnamed_17
Caption: and senescent cells without mitofusin 1 (shMfn1 TMZ) (Supplementary Fig. S3 and Supplementary Dataset **S5**)  Supplementary Dataset S3B
Genes (16): CD44, FTH1, GM2A, GPC1, KIF23, LAMP1, LRP6, MAN2A1, MGAT4A, MGAT5, MOGS, NPC2, OS9, RPS19, SH3GL1, UNC5C

Column: 41598_2024_51427_MOESM6_ESM.xlsx-2_Downreg_shScrTMZ_vs_shScrDMSO-Unnamed_18
Caption: and senescent cells without mitofusin 1 (shMfn1 TMZ) (Supplementary Fig. S3 and Supplementary Dataset **S5**)  Supplementary Dataset S3B
Genes (18): ARF6, B4GALT5, CDH2, DDR2, FTH1, GM2A, HNRNPA0, IFI30, LAMC1, MAN2A1, MGAT4A, MGAT5, NPC2, RAP1A, SIRPA, SNRPD3, SPARCL1, UBC

Column: 41598_2024_51427_MOESM6_ESM.xlsx-2_Downreg_shScrTMZ_vs_shScrDMSO-Unnamed_19
Caption: and senescent cells without mitofusin 1 (shMfn1 TMZ) (Supplementary Fig. S3 and Supplementary Dataset **S5**)  Supplementary Dataset S3B
Genes (12): CHMP2A, EFNA5, ENPP2, FAM3C, FTH1, GPC1, IGF2R, MGAT5, NPC2, NUCB1, RACGAP1, UBC

Column: 41598_2024_51427_MOESM6_ESM.xlsx-2_Downreg_shScrTMZ_vs_shScrDMSO-Unnamed_20
Caption: and senescent cells without mitofusin 1 (shMfn1 TMZ) (Supplementary Fig. S3 and Supplementary Dataset **S5**)  Supplementary Dataset S3B
Genes (11): APOE, CD44, CHMP2A, DAG1, DNAJC3, FTH1, NAALAD2, OS9, SIRPA, UBC, VPS28

Column: 41598_2024_51427_MOESM6_ESM.xlsx-2_Downreg_shScrTMZ_vs_shScrDMSO-Unnamed_21
Caption: and senescent cells without mitofusin 1 (shMfn1 TMZ) (Supplementary Fig. S3 and Supplementary Dataset **S5**)  Supplementary Dataset S3B
Genes (11): APOE, BOC, CD44, DAG1, GPNMB, MFGE8, RAP1A, SH3GL1, SNRPD3, ST3GAL6, UBC

Column: 41598_2024_51427_MOESM6_ESM.xlsx-2_Downreg_shScrTMZ_vs_shScrDMSO-Unnamed_22
Caption: and senescent cells without mitofusin 1 (shMfn1 TMZ) (Supplementary Fig. S3 and Supplementary Dataset **S5**)  Supplementary Dataset S3B
Genes (10): APOE, ARF6, CHST14, CHSY3, DAG1, RAET1E, SIRPA, ST3GAL6, STMN1, VPS28

Column: 41598_2024_51427_MOESM6_ESM.xlsx-2_Downreg_shScrTMZ_vs_shScrDMSO-Unnamed_23
Caption: and senescent cells without mitofusin 1 (shMfn1 TMZ) (Supplementary Fig. S3 and Supplementary Dataset **S5**)  Supplementary Dataset S3B
Genes (8): APOE, CD44, CHST14, LAMP1, MBTPS1, NRCAM, SH3GL1, UBC

Column: 41598_2024_51427_MOESM6_ESM.xlsx-2_Downreg_shScrTMZ_vs_shScrDMSO-Unnamed_24
Caption: and senescent cells without mitofusin 1 (shMfn1 TMZ) (Supplementary Fig. S3 and Supplementary Dataset **S5**)  Supplementary Dataset S3B
Genes (8): APOE, ARF6, BOC, IFNAR2, IGFBP4, MBTPS1, PTGDS, RACGAP1

Column: 41598_2024_51427_MOESM6_ESM.xlsx-2_Downreg_shScrTMZ_vs_shScrDMSO-Unnamed_25
Caption: and senescent cells without mitofusin 1 (shMfn1 TMZ) (Supplementary Fig. S3 and Supplementary Dataset **S5**)  Supplementary Dataset S3B
Genes (6): GALNT1, GM2A, IGFBP4, PDCD6IP, PTGDS, ST3GAL6

Column: 41598_2024_51427_MOESM6_ESM.xlsx-2_Downreg_shScrTMZ_vs_shScrDMSO-Unnamed_26
Caption: and senescent cells without mitofusin 1 (shMfn1 TMZ) (Supplementary Fig. S3 and Supplementary Dataset **S5**)  Supplementary Dataset S3B
Genes (6): APOE, CA14, FZD7, GALNT1, MOGS, NPC2

Column: 41598_2024_51427_MOESM6_ESM.xlsx-2_Downreg_shScrTMZ_vs_shScrDMSO-Unnamed_27
Caption: and senescent cells without mitofusin 1 (shMfn1 TMZ) (Supplementary Fig. S3 and Supplementary Dataset **S5**)  Supplementary Dataset S3B
Genes (6): ATP6AP2, FTH1, GALNT1, HNRNPA1, MBTPS1, SAFB

Column: 41598_2024_51427_MOESM6_ESM.xlsx-2_Downreg_shScrTMZ_vs_shScrDMSO-Unnamed_28
Caption: and senescent cells without mitofusin 1 (shMfn1 TMZ) (Supplementary Fig. S3 and Supplementary Dataset **S5**)  Supplementary Dataset S3B
Genes (5): MOGS, SH3GL1, SUMF1, TYR, UBC

Column: 41598_2024_51427_MOESM6_ESM.xlsx-2_Downreg_shScrTMZ_vs_shScrDMSO-Unnamed_29
Caption: and senescent cells without mitofusin 1 (shMfn1 TMZ) (Supplementary Fig. S3 and Supplementary Dataset **S5**)  Supplementary Dataset S3B
Genes (5): ATP6AP1, DNAJC3, SAFB, SIRPA, SUMF1

Column: 41598_2024_51427_MOESM6_ESM.xlsx-2_Downreg_shScrTMZ_vs_shScrDMSO-Unnamed_30
Caption: and senescent cells without mitofusin 1 (shMfn1 TMZ) (Supplementary Fig. S3 and Supplementary Dataset **S5**)  Supplementary Dataset S3B
Genes (5): FZD7, MGAT4A, MINPP1, STUB1, SUMF1

Column: 41598_2024_51427_MOESM6_ESM.xlsx-2_Downreg_shScrTMZ_vs_shScrDMSO-Unnamed_31
Caption: and senescent cells without mitofusin 1 (shMfn1 TMZ) (Supplementary Fig. S3 and Supplementary Dataset **S5**)  Supplementary Dataset S3B
Genes (6): CD44, CHMP2A, DCT, DNAJC3, PCDH7, SPARCL1

Column: 41598_2024_51427_MOESM6_ESM.xlsx-2_Downreg_shScrTMZ_vs_shScrDMSO-Unnamed_32
Caption: and senescent cells without mitofusin 1 (shMfn1 TMZ) (Supplementary Fig. S3 and Supplementary Dataset **S5**)  Supplementary Dataset S3B
Genes (5): ANLN, B3GNT2, MGAT4A, PPT1, VPS28

Column: 41598_2024_51427_MOESM10_ESM.xlsx-1_Downreg_shMfn1TMZ_vs_shScrTMZ-Genes
Caption: Supplementary Dataset S5B
Genes (131): ABHD10, ACTL6A, ADAM17, ADAMTS1, ADI1, AKR1A1, AKR1B10, AKT1, ALDH7A1, AMDHD2, ANGPT2, ANXA6, APOD, ARPC3, ARSA, ATP1A2, ATP6AP2, ATP6V1A, B2M, B4GALT1, B4GAT1, BCAT1, CA6, CANX, CCL5, CD109, CD151, CD47, CD81, CD9, CDH13, CKM, CLSTN1, CLTC, CMPK1, COMT, COX6B1, CPNE1, CROT, CS, CTSA, CTSZ, CYB5A, DCT, DYNLL1, ECI1, EFTUD2, EIF2B5, EXTL2, FTH1, GABARAPL2, GARS1, GFM1, GLB1, GLO1, GOLM1, GOT2, GSK3B, GSN, GUSB, GYS1, HEXA, HMGCS1, HSPA9, IDH2, IDUA, IFITM3, ITGA4, KRT7, LAMA4, LAMB1, LAMP2, LAMTOR1, LGALS3BP, LONP1, MASP1, MCAM, MEMO1, MINPP1, MMS19, MTHFD1L, NAGLU, NAXE, NECAP1, NRP1, NT5C, NUDT5, OAT, OXCT1, PARVA, PCBP2, PCOLCE, PDCD6IP, PDHB, PEBP1, PGM1, PHB1, PLOD3, PLXNA1, PMEL, PPP2CA, PRDX3, PROS1, PSMA6, PTGES3, PYGB, RAB27A, RACK1, RHOA, RIGI, RPS7, SCFD1, SCRIB, SDHB, SEC24B, SETD3, SLC12A7, SPTAN1, SRSF2, STAT1, TCN2, TIMP1, TJP1, TMOD2, TNIK, TPI1, TSG101, TTYH2, UNC5C, VIM, VPS33A

Column: 41598_2024_51427_MOESM10_ESM.xlsx-1_Downreg_shMfn1TMZ_vs_shScrTMZ-Unnamed_9
Caption: Supplementary Dataset S5B
Genes (108): ACTL6A, ADAM17, ADAMTS1, AKR1B10, AKT1, ANKFY1, ANXA6, ARPC3, ARSA, ATG7, ATP6AP2, ATP6V1G1, B4GALT1, B4GAT1, BCAT2, BST2, CANX, CCL5, CD47, CD63, CD81, CD9, CKM, CLSTN1, CLTA, CLTC, CMPK1, COX6B1, CPE, CPNE1, CS, CTSD, CTSZ, CXCL1, DUSP3, DYNLL1, EFTUD2, ENOPH1, EPHX1, FTH1, GAA, GARS1, GLB1, GOT2, GSK3B, GSN, GUSB, GYS1, HEXA, HMGCS1, HSPA9, IDH2, IDUA, IFI30, IMMT, ITGA4, LAMA4, LAMB1, LAMTOR1, LONP1, MASP1, MCAM, MDH2, MEMO1, MFGE8, MGAT5, NAGLU, NRP1, NUDT5, PCBP2, PDCD6IP, PDGFA, PDHB, PEBP1, PHB1, PLOD2, PLXNA1, PMEL, PPA2, PROS1, PSMA6, PSME3, PTGES3, PYGB, QSOX1, RAB27A, RACK1, RHOA, RIGI, RPLP2, RPS7, SCFD1, SEC24B, SLC12A7, SPTAN1, SRSF2, SSBP1, STAT1, TCN2, TJP1, TPI1, TSG101, TYRP1, UCHL1, UGP2, UTRN, VIM, VPS25

Column: 41598_2024_51427_MOESM10_ESM.xlsx-1_Downreg_shMfn1TMZ_vs_shScrTMZ-Unnamed_10
Caption: Supplementary Dataset S5B
Genes (88): ADAM17, AKR1A1, AKT1, ALDOC, AMDHD2, ANGPT2, APOD, ASAH1, ATG7, ATP1A2, ATP6V1B2, ATP6V1G1, B2M, B4GALT1, B4GAT1, CANX, CD81, CDH13, CLSTN1, CLTA, CLTC, COMMD3, COX6B1, CPNE1, CROT, CTSC, CTSD, CTSZ, CXCL1, CYB5A, DUSP3, DYNLL1, ECI1, ENOPH1, FTH1, GAPVD1, GFM1, GLB1, GLO1, GNS, GOT2, GSK3B, GSN, HSPE1, IARS2, IDH2, IDUA, IMMT, ITGA4, LAMA4, LAMB1, LAMP2, LAMTOR1, MASP1, MDH2, NAGLU, NAXE, NUDT5, PADI2, PCOLCE, PDCD6IP, PGM1, PHB1, PITRM1, PLOD3, PLXNA1, PROS1, PSMA6, PSME3, PTGES3, RAB27A, RHOA, RIGI, RPL26, RPLP2, RPS7, SCRIB, SEC24B, SPTAN1, SRSF2, STAT1, TCN2, TIMP1, TSG101, TTYH2, UGP2, VIM, VPS25

Column: 41598_2024_51427_MOESM10_ESM.xlsx-1_Downreg_shMfn1TMZ_vs_shScrTMZ-Unnamed_11
Caption: Supplementary Dataset S5B
Genes (72): ACO2, ACTL6A, ADAMTS1, AKT1, ALDOC, ANKFY1, ANXA5, ATG7, ATP6V0A1, ATP6V1B2, ATP6V1G1, B2M, B4GALT1, CANX, CD109, CD47, CD81, CLSTN1, CLTA, CLTC, COMT, COX6B1, CPE, CTSC, CTSZ, CXCL1, DUSP3, DYNLL1, ENO2, EPHX1, GAA, GAPVD1, GLB1, GNS, GOT2, GSK3B, GUSB, HEXA, IDH2, IDUA, IFI30, ITGA4, ITM2B, LAMB1, LAMTOR1, MASP1, MGAT5, MTHFD1L, NAXE, PARVA, PDCD6IP, PDGFA, PDHB, PHB1, PITRM1, PLOD2, PLRG1, PPA2, PROS1, PSME3, RHOA, RPL26, RPLP2, RPS7, SCFD1, SEC24B, SPTAN1, SSBP1, STAT1, TIMP1, TTYH2, VIM

Column: 41598_2024_51427_MOESM10_ESM.xlsx-1_Downreg_shMfn1TMZ_vs_shScrTMZ-Unnamed_12
Caption: Supplementary Dataset S5B
Genes (53): ACO2, AKR1A1, AKT1, ALDOC, ATP1A2, ATP6V0A1, B2M, B4GALT1, CD47, CLSTN1, CLTA, CLTC, CTSD, CTSZ, CXCL1, DYNLL1, ENO2, GAA, GAPVD1, GLB1, GNS, HEXA, HMGCS1, HSPE1, ITGA4, LAMP2, MDH2, MFGE8, MTHFD1L, PCOLCE, PDGFA, PDHB, PGM1, PLOD3, PLXNA1, PROS1, PSME3, RHOA, RIGI, RPL26, RPLP2, RPS7, SCFD1, SCRIB, SDHB, SGSH, SPTAN1, STAT1, TIMP1, TYRP1, UCHL1, VIM, VPS33A

Column: 41598_2024_51427_MOESM10_ESM.xlsx-1_Downreg_shMfn1TMZ_vs_shScrTMZ-Unnamed_13
Caption: Supplementary Dataset S5B
Genes (45): ACO2, ADAMTS1, AKT1, ANXA5, ATG7, ATP1A2, ATP6V0A1, CLSTN1, CLTA, CLTC, COMT, COX6B1, CROT, CTSC, CTSD, CXCL1, DYNLL1, ECI1, ENO2, GAA, GNS, HEXA, IFI30, KRT7, LAMA4, MGAT5, PCBP2, PDGFA, PDHB, PEBP1, PLOD2, PPP2CA, PTGES3, RAB27A, RHOA, RIGI, RPL26, RPLP2, SCRIB, SGSH, SPTAN1, STAT1, UCHL1, VIM, VPS33A

Column: 41598_2024_51427_MOESM10_ESM.xlsx-1_Downreg_shMfn1TMZ_vs_shScrTMZ-Unnamed_14
Caption: Supplementary Dataset S5B
Genes (35): ADAMTS1, AMDHD2, ATP1A2, CD109, CLSTN1, CLTA, CLTC, COMT, CTSZ, DYNLL1, ENO2, FTH1, GNS, GUSB, HEXA, IARS2, IFI30, LAMTOR1, MASP1, MGAT5, PCOLCE, PDGFA, PEBP1, PGM1, PPP2CA, PSMA6, PSME3, PTGES3, RHOA, SDHB, SPTAN1, SRSF2, TJP1, UNC5C, VIM

Column: 41598_2024_51427_MOESM10_ESM.xlsx-1_Downreg_shMfn1TMZ_vs_shScrTMZ-Unnamed_15
Caption: Supplementary Dataset S5B
Genes (38): ACTL6A, AKT1, AMDHD2, B2M, BST2, CD9, CLSTN1, CLTA, COX6B1, CTSC, CTSD, CTSZ, DCT, DYNLL1, GAPVD1, GNS, GOT2, HEXA, IFI30, LAMB1, LAMP2, LAMTOR1, MGAT5, NUDT5, PDGFA, PPP2CA, PRDX4, PSMA6, PSME3, RHOA, RPL26, SCFD1, SCRIB, SGSH, SPTAN1, UNC5C, VIM, VPS33A

Column: 41598_2024_51427_MOESM10_ESM.xlsx-1_Downreg_shMfn1TMZ_vs_shScrTMZ-Unnamed_16
Caption: Supplementary Dataset S5B
Genes (32): ADAM17, ADI1, AKR1A1, AKT1, AMDHD2, ARPC3, ATP1A2, CANX, CCL5, CLSTN1, CLTA, COMT, CPNE1, CTSC, DPP7, DYNLL1, FTH1, GYS1, HSPE1, LAMB1, PDGFA, PEBP1, PPP2CA, PRDX3, PSMA6, QSOX1, RHOA, RIGI, RPLP2, SGSH, SPTAN1, SRSF2

Column: 41598_2024_51427_MOESM10_ESM.xlsx-1_Downreg_shMfn1TMZ_vs_shScrTMZ-Unnamed_17
Caption: Supplementary Dataset S5B
Genes (29): ADAM17, ADAMTS1, AKT1, ANKFY1, B4GAT1, CANX, CD109, CD9, CLTA, COMT, CROT, CXCL1, DYNLL1, ENO2, FAM3C, FTH1, GNS, LAMTOR1, MEMO1, PPP2CA, PSMA6, PSME3, QSOX1, RHOA, RPL26, RPLP2, SGSH, SPTAN1, TIMP1

Column: 41598_2024_51427_MOESM10_ESM.xlsx-1_Downreg_shMfn1TMZ_vs_shScrTMZ-Unnamed_18
Caption: Supplementary Dataset S5B
Genes (30): ADAM17, ARPC3, ATP6V1B2, B2M, COX6B1, CREG1, EXTL2, GNS, GUSB, GYS1, IFI30, LAMB1, LAMP2, LAMTOR1, LONP1, MASP1, OXCT1, PEBP1, PLRG1, PLXNA1, PSMA6, PSME3, QSOX1, RHOA, SBDS, SGSH, SPTAN1, TCN2, TIMP1, TJP1

Column: 41598_2024_51427_MOESM10_ESM.xlsx-1_Downreg_shMfn1TMZ_vs_shScrTMZ-Unnamed_19
Caption: Supplementary Dataset S5B
Genes (25): ABHD10, AKT1, APOD, ARPC3, B2M, CD47, COX6B1, CTSC, CXCL1, FTH1, GLB1, GYS1, IARS2, LAMP2, LAMTOR1, LONP1, MGAT5, NAGLU, PSME3, RHOA, RPLP2, SCFD1, SEC24B, SGSH, TIMP1

Column: 41598_2024_51427_MOESM10_ESM.xlsx-1_Downreg_shMfn1TMZ_vs_shScrTMZ-Unnamed_20
Caption: Supplementary Dataset S5B
Genes (23): ADAMTS1, AKR1B10, AKT1, ATP6V1B2, CANX, CCL5, CD9, CPNE1, CTSA, CTSD, FAM3C, LAMP2, NAGLU, PDCD6IP, PDHB, PPP2CA, PSME3, RIGI, RPL26, RPLP2, SLC12A7, TIMP1, VIM

Column: 41598_2024_51427_MOESM10_ESM.xlsx-1_Downreg_shMfn1TMZ_vs_shScrTMZ-Unnamed_21
Caption: Supplementary Dataset S5B
Genes (20): ADAM17, ADAMTS1, AKT1, ARSA, ATG7, ATP6V0A1, B2M, BCAT1, CANX, CPNE1, GLB1, GYS1, LONP1, NECAP1, PLXNA1, PPP2CA, QSOX1, RPS7, SPTAN1, VIM

Column: 41598_2024_51427_MOESM10_ESM.xlsx-1_Downreg_shMfn1TMZ_vs_shScrTMZ-Unnamed_22
Caption: Supplementary Dataset S5B
Genes (19): AGA, AKT1, ALDH7A1, ARPC3, ATP6V1B2, B2M, CPNE1, CTSC, CTSD, GUSB, ITGA4, LONP1, MASP1, RPL26, RPLP2, SCFD1, SEC24B, TIMP1, UGP2

Column: 41598_2024_51427_MOESM10_ESM.xlsx-1_Downreg_shMfn1TMZ_vs_shScrTMZ-Unnamed_23
Caption: Supplementary Dataset S5B
Genes (17): AKT1, ATG7, B2M, B4GAT1, CCL5, CD47, ENOPH1, FTH1, GOLM1, GUSB, PGM1, PLXNA1, RPL26, RPLP2, SPTAN1, STAT1, UTRN

Column: 41598_2024_51427_MOESM10_ESM.xlsx-1_Downreg_shMfn1TMZ_vs_shScrTMZ-Unnamed_24
Caption: Supplementary Dataset S5B
Genes (20): ACTL6A, AKT1, ARSA, ATP6V0A1, B2M, BCAT2, CA6, CTSC, CTSD, FAM3C, LAMTOR1, NAGLU, PTGES3, QSOX1, RACK1, RIGI, RPL26, RPLP2, SPTAN1, TIMP1

Column: 41598_2024_51427_MOESM10_ESM.xlsx-1_Downreg_shMfn1TMZ_vs_shScrTMZ-Unnamed_25
Caption: Supplementary Dataset S5B
Genes (15): ANKFY1, ATG7, ATP6V1G1, CTSA, CTSC, GUSB, MAN2B2, MASP1, RAB27A, TIMP1, TNIK, UTRN, VIM, VPS25, VPS33A

Column: 41598_2024_51427_MOESM10_ESM.xlsx-1_Downreg_shMfn1TMZ_vs_shScrTMZ-Unnamed_26
Caption: Supplementary Dataset S5B
Genes (12): AKT1, B2M, COMMD3, CTSD, DUSP3, DYNLL1, EIF2B5, ENOPH1, GLB1, GUSB, SPTAN1, VPS25

Column: 41598_2024_51427_MOESM10_ESM.xlsx-1_Downreg_shMfn1TMZ_vs_shScrTMZ-Unnamed_27
Caption: Supplementary Dataset S5B
Genes (11): ALDOC, ARSA, B2M, CTSC, LAMB1, NHLRC3, PGM1, PLXNA1, RIGI, SPTAN1, TJP1

Column: 41598_2024_51427_MOESM10_ESM.xlsx-1_Downreg_shMfn1TMZ_vs_shScrTMZ-Unnamed_28
Caption: Supplementary Dataset S5B
Genes (10): APOD, ARSA, CTSC, CTSD, DYNLL1, GAA, MAN2B1, PDCD6IP, PSMA6, SEC24B

Column: 41598_2024_51427_MOESM10_ESM.xlsx-1_Downreg_shMfn1TMZ_vs_shScrTMZ-Unnamed_29
Caption: Supplementary Dataset S5B
Genes (10): ADAM17, ATP6AP2, CTSD, GSN, GUSB, PGM1, RHOA, RPS7, SPTAN1, TPI1

Column: 41598_2024_51427_MOESM10_ESM.xlsx-1_Downreg_shMfn1TMZ_vs_shScrTMZ-Unnamed_30
Caption: Supplementary Dataset S5B
Genes (9): ARPC3, ATP6V0A1, COMMD3, CTSC, ITGA4, PGM1, PSMA6, RPS7, SPTAN1

Column: 41598_2024_51427_MOESM10_ESM.xlsx-1_Downreg_shMfn1TMZ_vs_shScrTMZ-Unnamed_31
Caption: Supplementary Dataset S5B
Genes (9): ATP6V0A1, B4GAT1, CTSA, DYNLL1, GAA, GOLM1, HMGCS1, PGM1, PSME3

Column: 41598_2024_51427_MOESM10_ESM.xlsx-1_Downreg_shMfn1TMZ_vs_shScrTMZ-Unnamed_32
Caption: Supplementary Dataset S5B
Genes (8): ACTL6A, ARSA, ATP6V1G1, CANX, GAA, GLB1, RHOA, VPS33A

Column: 41598_2024_51427_MOESM10_ESM.xlsx-1_Downreg_shMfn1TMZ_vs_shScrTMZ-Unnamed_33
Caption: Supplementary Dataset S5B
Genes (9): AKR1A1, ATP6AP2, ATP6V1G1, CD109, CD9, DUSP3, DYNLL1, GSN, PSMA6

Column: 41598_2024_51427_MOESM10_ESM.xlsx-1_Downreg_shMfn1TMZ_vs_shScrTMZ-Unnamed_34
Caption: Supplementary Dataset S5B
Genes (8): DUSP3, NHLRC3, PSMA6, PSME3, RAB27A, RPL26, SDHB, STAT1

Column: 41598_2024_51427_MOESM10_ESM.xlsx-1_Downreg_shMfn1TMZ_vs_shScrTMZ-Unnamed_35
Caption: Supplementary Dataset S5B
Genes (9): ADAM17, ATP6V1B2, CANX, COMMD3, COX6B1, GAA, MASP1, MCAM, NHLRC3

Column: 41598_2024_51427_MOESM10_ESM.xlsx-1_Downreg_shMfn1TMZ_vs_shScrTMZ-Unnamed_36
Caption: Supplementary Dataset S5B
Genes (9): ATP6AP2, ITGA4, LAMB1, MFGE8, PADI2, PSMA6, PSME3, PTGES3, VPS25

Column: 41598_2024_51427_MOESM10_ESM.xlsx-1_Downreg_shMfn1TMZ_vs_shScrTMZ-Unnamed_37
Caption: Supplementary Dataset S5B
Genes (8): ALDOC, CANX, DYNLL1, GAA, MINPP1, RAB27A, RIGI, SCRIB

Column: 41598_2024_51427_MOESM10_ESM.xlsx-1_Downreg_shMfn1TMZ_vs_shScrTMZ-Unnamed_38
Caption: Supplementary Dataset S5B
Genes (7): ATP6AP2, CD47, COMMD3, MEMO1, PPA2, RHOA, RPL26

Column: 41598_2024_51427_MOESM10_ESM.xlsx-1_Downreg_shMfn1TMZ_vs_shScrTMZ-Unnamed_39
Caption: Supplementary Dataset S5B
Genes (6): COMMD3, DCT, GGH, LAMB1, MASP1, PSMA6

Column: 41598_2024_51427_MOESM10_ESM.xlsx-1_Downreg_shMfn1TMZ_vs_shScrTMZ-Unnamed_40
Caption: Supplementary Dataset S5B
Genes (5): ATP6V1A, DYNLL1, GARS1, PSME3, VPS25

Column: 41598_2024_51427_MOESM10_ESM.xlsx-1_Downreg_shMfn1TMZ_vs_shScrTMZ-Unnamed_41
Caption: Supplementary Dataset S5B
Genes (6): CD63, CMPK1, HSPE1, PMEL, PPA2, RHOA

Column: 41598_2024_51427_MOESM10_ESM.xlsx-1_Downreg_shMfn1TMZ_vs_shScrTMZ-Unnamed_42
Caption: Supplementary Dataset S5B
Genes (7): ASAH1, B4GAT1, BST2, PSMA6, RHOA, SBDS, TSG101

Column: 41598_2024_51427_MOESM10_ESM.xlsx-1_Downreg_shMfn1TMZ_vs_shScrTMZ-Unnamed_43
Caption: Supplementary Dataset S5B
Genes (6): ADAM17, ALDOC, GLB1, GNS, IDUA, TJP1

Column: 41598_2024_51427_MOESM10_ESM.xlsx-1_Downreg_shMfn1TMZ_vs_shScrTMZ-Unnamed_44
Caption: Supplementary Dataset S5B
Genes (7): CD109, PADI2, PDGFA, PPP2CA, PSMA6, PSME3, RPL26

Column: 41598_2024_51427_MOESM10_ESM.xlsx-1_Downreg_shMfn1TMZ_vs_shScrTMZ-Unnamed_45
Caption: Supplementary Dataset S5B
Genes (7): ADAM17, ATP1A2, BCAT1, CANX, CYSTM1, PRDX4, PSME3

Column: 41598_2024_51427_MOESM10_ESM.xlsx-1_Downreg_shMfn1TMZ_vs_shScrTMZ-Unnamed_46
Caption: Supplementary Dataset S5B
Genes (7): ALDH7A1, ALDOC, ARPC3, ATP6V1B2, CANX, DPP7, GNS

Column: 41598_2024_51427_MOESM10_ESM.xlsx-1_Downreg_shMfn1TMZ_vs_shScrTMZ-Unnamed_47
Caption: Supplementary Dataset S5B
Genes (7): BCAT2, CPE, CREG1, MAN2B1, PADI2, PPP2CA, PSME3

Column: 41598_2024_51427_MOESM10_ESM.xlsx-1_Downreg_shMfn1TMZ_vs_shScrTMZ-Unnamed_48
Caption: Supplementary Dataset S5B
Genes (7): ALDOC, ASAH1, ATP6V1B2, CD47, MGAT5, PCBP2, RPL26

Column: 41598_2024_51427_MOESM10_ESM.xlsx-1_Downreg_shMfn1TMZ_vs_shScrTMZ-Unnamed_49
Caption: Supplementary Dataset S5B
Genes (6): AGA, ATG7, CD47, LAMTOR1, MFGE8, OAT

Column: 41598_2024_51427_MOESM10_ESM.xlsx-1_Downreg_shMfn1TMZ_vs_shScrTMZ-Unnamed_50
Caption: Supplementary Dataset S5B
Genes (7): ATG7, CTSA, ITM2B, ITM2C, MASP1, NAXE, VIM

Column: 41598_2024_51427_MOESM10_ESM.xlsx-1_Downreg_shMfn1TMZ_vs_shScrTMZ-Unnamed_51
Caption: Supplementary Dataset S5B
Genes (5): ATP6V0A1, ATP6V1A, IDUA, RIGI, SEC24B

Column: 41598_2024_51427_MOESM10_ESM.xlsx-2_Upreg_shMfn1TMZ_vs_shScrTMZ-Genes
Caption: Supplementary Dataset S5B
Genes (59): ANLN, ANP32A, ATP6V1E1, B3GNT2, BCAP31, CBX5, CDK1, CNN2, CNOT12, COPS4, CP, DCPS, DDX39A, DDX39B, FBLN1, GCLM, GMPPB, GNAQ, GNPDA1, GSTM1, GSTM4, H2BC3, HDGF, HMGB1, HMOX1, HNRNPF, HNRNPK, HYOU1, KPNB1, KRT8, LCN2, MCM7, NPM1, PCNA, PDIA3, PDXK, PHGDH, POMK, PPP2R1A, PRELP, PSMA1, RAD23B, RPS17, RRM1, SEC22B, SF3B2, SMC3, SNRPD3, SRRM2, ST13, STUB1, TALDO1, TBCA, THUMPD1, TIMM13, TPM3, TXNL1, VCL, YAP1

Column: 41598_2024_51427_MOESM10_ESM.xlsx-2_Upreg_shMfn1TMZ_vs_shScrTMZ-Unnamed_9
Caption: Supplementary Dataset S5B
Genes (53): ANLN, ANP32A, ATP6V1E1, B3GNT2, BCAP31, CBX5, CDK1, CNOT12, CP, DCPS, DDX39B, EIF3F, ERP44, FBLN5, GMPPB, GNAQ, GSTM2, H2BC3, HAT1, HMGB1, HMOX1, HNRNPF, HNRNPK, HYOU1, KPNB1, KRT76, LCN2, MAPRE1, MCM7, NPM1, PCNA, PDXK, PHGDH, PPP2R1A, PRELP, PSMA1, RAD23B, RIDA, RPS17, RRM1, SAFB, SEC22B, SF3B2, SMC3, SNRPD3, STUB1, TALDO1, TBCA, THUMPD1, TPM1, TPM3, TXNL1, VCL

Column: 41598_2024_51427_MOESM10_ESM.xlsx-2_Upreg_shMfn1TMZ_vs_shScrTMZ-Unnamed_10
Caption: Supplementary Dataset S5B
Genes (32): ANLN, ATP6V1E1, CBX5, CDK1, GCLM, GNAQ, GNPDA1, GSTM1, H2BC3, HMGB1, HMOX1, HNRNPF, HNRNPK, KPNB1, MAPRE1, MCM7, PDXK, PPIL1, PPP2R1A, PSMA1, RAD23B, RRM1, SEC22B, SMC3, SNRPD3, ST13, STUB1, TALDO1, TKT, TPM3, TXNL1, VCL

Column: 41598_2024_51427_MOESM10_ESM.xlsx-2_Upreg_shMfn1TMZ_vs_shScrTMZ-Unnamed_11
Caption: Supplementary Dataset S5B
Genes (28): ANP32A, ATP6V1E1, B3GNT2, CDK1, CNOT12, CP, DDX39A, DDX39B, GCLM, GNPDA1, H2BC3, HMGB1, HNRNPF, HNRNPK, KPNB1, MAPRE1, PCNA, PHGDH, PPP2R1A, PSMA1, RAD23B, RRM1, SEC22B, SMC3, STUB1, TKT, TPM3, VCL

Column: 41598_2024_51427_MOESM10_ESM.xlsx-2_Upreg_shMfn1TMZ_vs_shScrTMZ-Unnamed_12
Caption: Supplementary Dataset S5B
Genes (26): ATP6V1E1, CDK1, CNN2, CP, GCLM, GNPDA1, GSTM1, H2BC3, HMGB1, HNRNPF, HNRNPK, KPNB1, KRT8, LCN2, MAPRE1, PHGDH, PPP2R1A, PSMA1, SEC22B, SMC3, TALDO1, THUMPD1, TKT, TPM3, TXNL1, VCL

Column: 41598_2024_51427_MOESM10_ESM.xlsx-2_Upreg_shMfn1TMZ_vs_shScrTMZ-Unnamed_13
Caption: Supplementary Dataset S5B
Genes (25): CDK1, CNOT12, DDX39A, DDX39B, ERP44, GCLM, H2BC3, HMGB1, HMOX1, KPNB1, KRT76, MAPRE1, PPIH, PPP2R1A, PRELP, PSMA1, RPS17, SAFB, SEC22B, SMC3, TALDO1, TBCA, TKT, TPM3, TXNL1

Column: 41598_2024_51427_MOESM10_ESM.xlsx-2_Upreg_shMfn1TMZ_vs_shScrTMZ-Unnamed_14
Caption: Supplementary Dataset S5B
Genes (18): CDK1, COPS4, DDX39A, GNPDA1, H2BC3, HMGB1, HMOX1, HNRNPF, HYOU1, KPNB1, LCN2, PPP2R1A, PRELP, SAFB, SMC3, SNRPB2, TKT, VCL

Column: 41598_2024_51427_MOESM10_ESM.xlsx-2_Upreg_shMfn1TMZ_vs_shScrTMZ-Unnamed_15
Caption: Supplementary Dataset S5B
Genes (17): ANLN, CP, DDX39B, H2BC3, HMGB1, HMOX1, HNRNPK, KPNB1, MAPRE1, PHGDH, PPIH, PSMA1, RPS17, SAFB, SMC3, SNRPD3, TXNL1

Column: 41598_2024_51427_MOESM10_ESM.xlsx-2_Upreg_shMfn1TMZ_vs_shScrTMZ-Unnamed_16
Caption: Supplementary Dataset S5B
Genes (14): CDK1, CP, DDX39B, HDGF, HMGB1, KPNB1, MAPRE1, PPP2R1A, PSMA1, RAD23B, RIDA, RPS17, SNRPA, SNRPB2

Column: 41598_2024_51427_MOESM10_ESM.xlsx-2_Upreg_shMfn1TMZ_vs_shScrTMZ-Unnamed_17
Caption: Supplementary Dataset S5B
Genes (12): ATP6V1E1, CNOT12, COPS4, GNPDA1, HNRNPA0, HNRNPF, HNRNPK, KPNB1, PPP2R1A, PSMA1, RAD23B, SNRPD3

Column: 41598_2024_51427_MOESM10_ESM.xlsx-2_Upreg_shMfn1TMZ_vs_shScrTMZ-Unnamed_18
Caption: Supplementary Dataset S5B
Genes (10): CDK1, COPS4, GCLM, GMPPB, LCN2, PPP2R1A, PSMA1, SNRPA, STUB1, VCL

Column: 41598_2024_51427_MOESM10_ESM.xlsx-2_Upreg_shMfn1TMZ_vs_shScrTMZ-Unnamed_19
Caption: Supplementary Dataset S5B
Genes (9): CNOT12, GMPPB, HMOX1, HNRNPA0, HNRNPF, HNRNPK, KPNB1, PPP2R1A, TKT

Column: 41598_2024_51427_MOESM10_ESM.xlsx-2_Upreg_shMfn1TMZ_vs_shScrTMZ-Unnamed_20
Caption: Supplementary Dataset S5B
Genes (6): CNOT12, GNAQ, HMOX1, PSMA1, RPS17, STUB1

Column: 41598_2024_51427_MOESM10_ESM.xlsx-2_Upreg_shMfn1TMZ_vs_shScrTMZ-Unnamed_21
Caption: Supplementary Dataset S5B
Genes (6): ATP6V1E1, CDK1, HMOX1, HNRNPK, PPIH, SNRPD3

Column: 41598_2024_51427_MOESM10_ESM.xlsx-2_Upreg_shMfn1TMZ_vs_shScrTMZ-Unnamed_22
Caption: Supplementary Dataset S5B
Genes (7): B3GNT2, GCLM, POMK, PSMA1, SEC22B, SNRPB2, STUB1

Column: 41598_2024_51427_MOESM10_ESM.xlsx-2_Upreg_shMfn1TMZ_vs_shScrTMZ-Unnamed_23
Caption: Supplementary Dataset S5B
Genes (6): ATP6V1E1, B3GNT2, GNAQ, PHGDH, SNRPD3, VCL

Column: 41598_2024_51427_MOESM10_ESM.xlsx-2_Upreg_shMfn1TMZ_vs_shScrTMZ-Unnamed_24
Caption: Supplementary Dataset S5B
Genes (6): CDK1, DCPS, GCLM, KPNB1, MAPRE1, SEC22B
